Paper: PMC5519735
Source: Rummagene, which extracts columns of genes from supplementary tables. Genes are given as human symbols even where the study used another organism, and not in the table's order.

Column: 41598_2017_Article_5116.nxml--HUGO
Caption: set of NF-κB target genes we identified 24 differentially expressed genes (log2 fold change >**1**)  A gene expression signature separating large cell MZBL from ABC and GBC classes. The 24 differentially expressed genes (log2 fold change > 1; shrinkage T-test, FDR < 0.05) can be categorized in genes referring to extracellular space, plasma membrane, and protein binding (Gene Ontology categories)CD36CXCL13EBI3IL1BCXCL8ACKR3FASPTPN1RASGRP1RGS1AHRBCL2A1BIRC3CNTRLEGR1MAP3K1MAP3K8PRPF4BRELSOD2BANK1ELL2FNDC3APTGS2
Genes (24): EBI3, PTPN1, MAP3K8, SOD2, CXCL13, RGS1, IL1B, FNDC3A, PTGS2, REL, BCL2A1, CNTRL, ELL2, BANK1, MAP3K1, PRP4K, EGR1, ACKR3, AHR, CD36, BIRC3, CXCL8, FAS, RASGRP1

Column: 41598_2017_5116_MOESM2_ESM.xls-Tabelle1-Gene_Symbol
Caption: (represented by approximately 300 probes) was selected (for a complete list see Supplemental Table **S1**)  Supplementary Table 1
Genes (129): CSF2, RASGRP1, ID2, SOCS2, MAP3K8, CD82, CCL4, BIRC3, CXCL10, TNFSF11, GPR183, CD40, PIM1, BCL2A1, SELL, KLF10, CD44, BIRC2, DUSP1, SDC4, CISH, TNFSF14, CCL2, EBI3, SOD2, CD40LG, IRF1, HLA-F, TNFSF13B, TNFSF13, NAMPT, CXCL2, STX4, IL2RA, TRAF1, CXCL1, CNTRL, HSPA1L, CD69, IL10, NCF2, NFKB1, NFKBIE, IL15RA, CX3CL1, NFKB2, FNDC3A, RGS1, STAT5A, ELL2, CCL22, DUSP2, TNIP2, LITAF, SMAD7, VIM, RFTN1, IL32, ICAM1, PLEK, FGF12, CFLAR, FAS, TNFSF15, CD36, SMARCA2, PTPN3, IER2, RELA, STAT1, REL, PIM2, BUB1B, CCR7, ADGRE1, TNFSF8, SLAMF7, SLC2A5, CXCL8, TNFSF9, JUNB, BCL2, TNF, SPI1, GADD45B, NUCLEOLIN, MYB, TNFSF18, CD83, WTAP, AHR, CXCL9, LYN, MAP3K1, IL4R, CCR4, NFKBIA, PRP4K, IL12B, BANK1, RELB, BATF, IL6R, CXCL13, LTA, IL6, RRAS2, ZFP36L1, CCND2, TPMT, LSP1, PTPN1, IL2, PECAM1, TNFAIP3, TNFSF4, PASK, IRF4, IL1B, PRKCD, TNFSF12, PTGS2, IER3, BCL2L1, TNFSF10, EGR1, FCER2, RET, ACKR3
